Paper: PMC12508267
Source: Rummagene, which extracts columns of genes from supplementary tables. Genes are given as human symbols even where the study used another organism, and not in the table's order.

Column: JEX2-4-e70085.nxml-TABLE_2-Gene_symbol
Genes (15): ADGRG7 ASAH2 CELA3B GLTPD2 GRM2 IL18R1 NLRP6 NUDT12 RBP2 REG4 SERPINI2 SLC17A2 SULT1E1 TM4SF20 UNC93A

Column: JEX2-4-e70085.nxml-TABLE_3-Gene_symbol
Genes (12): ARHGAP29 BPIFA2 C1orf56 CAVIN3 GKN1 HHIP MIA3 PTPN21 SLC39A8 SNAPC4 SUCNR1 TMEM52B

Column: JEX2-4-e70085-s004.docx-0-Gene_symbol
Genes (49): ADCY3 APOBEC2 BDH1 C2orf72 CDH17 CHRNE COL9A1 CRAT CRHBP CTH CXCL14 FGGY GAMT GFRA3 GJC1 GLT8D2 GPA33 HAAO HACL2 IL4I1 ITGAL KDELR3 LIPC LRRC19 LRRC75A LTBP4 MAPKBP1 MICAL3 MSTO1 MTARC2 NLN P2RX1 PHOSPHO1 PRG4 PRSS35 PTGR3 PUM1 ROR2 RTN4RL2 SEMA6A SEMA6D SGK3 SLC17A1 SLC5A11 SNX30 TMEM236 TRIM14 UNC5C ZNFX1
